Paper: PMC8394720
Gene lists read by software from the paper's tables and supplementary files (Rummagene). Names were converted to human gene symbols, whatever the organism studied; row order is not kept.

Column: genes-12-01143.nxml--Mice
Genes (5): XRCC4, NHEJ1, PAXX, PRKDC, LIG4
